Paper: PMC11295475
Gene lists read by software from the paper's tables and supplementary files (Rummagene). Names were converted to human gene symbols, whatever the organism studied; row order is not kept.

Column: 12958_2024_Article_1266.nxml-Table_1-Gene
Genes (5): YWHAZ, CYP19A1, CYP11A1, GAPDH, CYP17A1
